Gene lists read by software from the paper's tables and supplementary files (Rummagene). Names were converted to human gene symbols, whatever the organism studied; row order is not kept.

Genes (15): AKR1C1, AKR1C2, CA1, CA2, CA3, CD2, CNR1, CNR2, DGAT2L6, HTATIP2, OSTC, PIEZO2, RB1CC1, TPM2, VEZF1
Column: Table_1.DOCX-0-Sample; Table_1.DOCX-2-Sample_name
Caption: drought treatment. After quality control, a total of 155.98G 150-bp Illumina sequences were obtained (**Supplementary Table S1**)  Click here for additional data file

Genes (15): AKR1C4, AWAT2, CA1, CA2, CA3, CD2, CNR1, CNR2, ENY2, HTATIP2, PIEZO2, RB1CC1, TPM2, UBR5, VEZF1
Column: Table_1.DOCX-1-SampleID
Caption: drought treatment. After quality control, a total of 155.98G 150-bp Illumina sequences were obtained (**Supplementary Table S1**)  Click here for additional data file

Paper: PMC8566882
